Paper: PMC10544426
Gene lists read by software from the paper's tables and supplementary files (Rummagene). Names were converted to human gene symbols, whatever the organism studied; row order is not kept.

Column: 40104_2023_Article_923.nxml--Genes
Caption: identified 10,301 variants were annotated by gtf annotation file from NCBI. There were 166, 9,36**2**  The variants of single sheep sampleETV6CLCN1RAB27AGRM1GPC5DENND5ATMEM154TENM4PAPSS2GALNT17
Genes (10): CLCN1, DENND5A, ETV6, GALNT17, GPC5, GRM1, PAPSS2, RAB27A, TENM4, TMEM154
